Gene lists read by software from the paper's tables and supplementary files (Rummagene). Names were converted to human gene symbols, whatever the organism studied; row order is not kept.

Genes (14): KRT1, KRT10, KRT14, KRT15, KRT16, KRT17, KRT18, KRT19, KRT20, KRT3, KRT4, KRT5, KRT7, KRT9
Column: jcmm0013-0735.nxml--Anti-keratin
Caption: These antibodies were diluted in TBS-T containing 20% foetal calf serum as shown in **Table 1**  Properties of the antibodies used for immunocytochemical and immuno-electron microscopic localisation of keratins described in the textK1K2K3K4K5K6K7K8K9K10K12K13K14K15K16K17K18K19K20

Paper: PMC3822880
